Gene lists read by software from the paper's tables and supplementary files (Rummagene). Names were converted to human gene symbols, whatever the organism studied; row order is not kept.

Genes (20): S100A9, CXCL8, PTAFR, TNFRSF10C, PLAUR, S100A8, HLA-DRB1, HFE, CD44, LILRB3, PLA2G2A, HLA-DRB3, TNFSF15, ZBTB16, CXCL10, PTPRC, IL33R, IRF7, CD99, MALT1
Column: children-09-00381.nxml--Gene
Caption: Comparing BPD TE to No BPD No TE, 22 genes were significantly differentially expressed (**Table 3**)  Significantly Differential Gene Expressions (TE vs. No TE)IL8S100A9S100A8IL1RL1CXCL10CD44TNFRSF10CPLAURIRF7MALT1LILRB3HLA-DRB1HLA-DRB3HFETNFSF15CD99PTPRCPTAFRZBTB16PLA2G2A

Paper: PMC8947332
